Gene lists read by software from the paper's tables and supplementary files (Rummagene). Names were converted to human gene symbols, whatever the organism studied; row order is not kept.

Genes (5): CYP2C9, CYP2C19, CYP3A4, CYP1A2, CYP2D6
Column: ECAM2014-150351.nxml--Unnamed_0
Caption: aRVS extract was found to exhibit potent inhibitory activity against CYP2C9, CYP2C19, and CYP1A2 (**Table 1**)  The IC50 values of the aRVS extract, fustin, and fisetin (μg/mL)CYP1A2CYP2C9CYP2C19CYP2D6CYP3A4

Paper: PMC4100265
